Paper: PMC13563635
Gene lists read by software from the paper's tables and supplementary files (Rummagene). Names were converted to human gene symbols, whatever the organism studied; row order is not kept.

Column: CAS-9999-0-s002.xlsx-Supplementary_Table_S2-Supplementary_Table_S2_The_list_of_human-specific_enriched_genes_in_OS_cells
Genes (1382): HTRA2, FTH1, BAD, SDF4, FDFT1, DNAJB6, RPL27A, NEU1, PHF14, LMO4, RAPGEF2, IER5, RPL21, ELOC, ITGB3BP, CNIH4, NID1, NT5C3B, MEX3A, CACYBP, TMEM45A, SNU13, DAP3, RPAIN, OSTC, RTCB, BANF1, RPL32, BCAP31, SOX4, SSBP1, MAF, MCRIP1, OAT, LIX1L, RABGAP1L, LRRC17, FIBIN, UBE2M, TYMP, SELENOP, NREP, RBCK1, ENSA, TBCC, GUCY1A1, RPS27A, CD59, RBM3, LRRC58, ZNF706, SESN3, HSPD1, COQ4, MT-ND5, PPP1CB, TXN, CD276, MYC, CLCN3, SCAND1, TGFBI, PDZD11, POLR2L, ATP5MK, RNF139, TPGS1, FSTL1, HMGXB4, NOTCH2, PUM1, UBE2D3, CHORDC1, GPX4, NES, KPNA6, RPL10, MT-CYB, TRIOBP, CHST12, IER2, CPE, LOXL2, NPTX2, RHOC, PPIA, RGCC, CCDC3, VBP1, RCN1, ABT1, RAB5C, LOX, NOSIP, RAB34, HDGF, TERF1, B3GALT6, CDKN2C, PRCC, SNAPIN, MAGT1, RPS26, GNAI1, TFG, EVL, FOSL2, CLPTM1, RPL23A, WDR18, ATG101, CSDE1, PABPC1, EIF1, MRPL41, YWHAQ, RTRAF, IER5L, ELOF1, ATP6V0B, C12orf57, TRAPPC3, SLC9D1, PABPC4, PLIN3, TNFRSF1A, MXD4, H3-3A, YIPF4, TP53I3, SMAD5, PTK7, SHC1, RECQL, PDIA6, OTUD7B, TSG101, GTF3C1, VPS51, PLRG1, LAPTM4A, BLZF1, HNRNPF, LRP1, MLLT11, PRRC2B, CDK13, MAEA, GSTP1, TP53I11, COX7C, SMCO4, RPL4, PLOD1, SHKBP1, IRF1, IPO9, ATRAID, PXDC1, GNL1, SRGAP1, GDI2, CCNL2, EIF5A, PLAUR, SAMD11, SRSF5, NDUFC2, MATN2, RTN4, SLC25A37, TALDO1, HIPK1, SMIM19, SLC25A3, PDLIM5, TBL1XR1, KLF4, RBMS1, IFT20, RHOA, PANX3, RPA3, RNF7, SFRP4, RER1, MTF2, SDHA, ECHS1, SON, TNPO1, C11orf58, CLSTN1, CKLF, MAFF, SLC3A2, XRCC6, BFAR, MKRN2, CTSO, CCNI, SQLE, PKM, S100A10, RBM18, THUMPD1, GNPNAT1, ARIH1, ARIH2, DPH3, HNRNPA1, PNRC1, TUBA1C, UBC, LRRFIP2, RAD51C, GLMP, SRRM1, DDAH2, FDPS, DYNLRB1, HSP90AA1, CISD2, HCFC1R1, PKN2, LRRC41, RAB31, MMP2, STAT3, BASP1, LTBR, MRPL18, CEBPD, SGCB, SAT1, VAPA, LARP6, TRA2A, LDHA, CMTM8, PDRG1, EI24, GPATCH2L, SDCBP, FOXP1, NPEPPS, WASF2, TMEM38B, PGAM1, EGR1, SERF2, ARMCX6, ST3GAL4, NPM1, SLC25A1, JUNB, CDCA4, NFKBIZ, RBMX, COX6B1, EIF1AX, MEF2A, S100A13, MMP13, CYB5R3, AP3S1, RAB32, ERP29, MZT2B, COL11A2, ARMCX3, DCAF13, TMX4, TPD52L2, MRPL54, KANSL1, TINF2, PDGFRA, PDCD6, SPP1, MRPS7, PTEN, MSX1, SAE1, LAMTOR1, MARCKSL1, RAB1B, ISLR, DNAJC2, PSMA7, GNB2, INTS6, C6orf89, CTSD, CNN3, JAGN1, HTRA3, NR4A2, METTL9, PCID2, CAMLG, PMVK, SUN1, MLF2, DKK3, RAF1, CDC42EP1, RPL41, ASAH1, RPL30, SRSF4, TSEN15, FBXO7, GGA1, MYL12A, PPIB, PYCR1, LAMP1, MICOS10, PDCD7, AGO2, RPSA, FXYD6, MRPL57, UQCR10, DMWD, LMO7, ID2, SPECC1, MTCH1, NUDT2, CCNL1, FN1, RPL14, STX5, TCAF1, CDYL, HTRA1, FHL2, ATG12, MED13L, AAMP, SRSF6, NR2F2, TSC22D1, IFITM3, EPC1, LTBP3, SDF2, ZFYVE21, RNH1, SRSF3, ZSWIM7, BAX, CPQ, UBE2G2, NDUFAB1, MPLKIP, RABGGTB, RSBN1L, EIF4EBP1, RPS3A, TMEM126B, HMGN1, COX11, HMGB1, SMARCD2, CHIC2, TXNDC9, BTF3L4, UQCC3, TSPAN4, CRABP2, SERPINF1, ANAPC16, DHPS, SMARCB1, THAP7, MEIS2, RPS29, BTG3, CHMP2B, SRI, TIMP3, EXOSC6, SATB2, MAFG, PRPF38A, GNG5, TPT1, NKIRAS2, FOXC2, RAB5IF, NRAS, OAF, RPS6KB2, COX7B, HSD17B12, HLA-A, SETD5, MIMS1, MPRIP, NOA1, ETNK1, GSS, EIF4E, YIF1A, HMOX2, BTG2, IMP3, POLR2C, CTSL, GPS1, BYSL, MBIP, ARPC1B, GAPDH, COPS7A, KPNB1, SELENOS, REEP5, TIMM17A, YIPF5, DTYMK, CDC34, COPA, BLOC1S1, UBE2Z, CLOCK, NARF, MTHFD2, CHD8, RAN, AASDH, DNPH1, FNIP1, HES4, GOLGA7, CTDSP2, SQSTM1, COX7A2, RBM17, MED28, SLC25A33, BMP2, UBALD2, ADH5, XBP1, IGSF8, ATP5F1E, NDN, SINHCAF, RUNX2, RNF2, PTPRA, ING1, CRISPLD1, FLYWCH2, KLF2, AHNAK, RPL26, H3-3B, CCNY, TYW3, ENAH, TAGLN2, ST3GAL1, IFT22, ATP5ME, FKBP10, PPIL1, RNFT1, LHFPL6, H2AZ1, CTDNEP1, NUDT22, ARPC1A, CD9, SPAG7, RPS24, HLA-B, PDGFC, PPP2R3C, VEZF1, NRN1, UBAC2, ENDOG, DYNLL1, CCDC107, UNC50, DLX4, SPCS1, ZBTB20, PRKCA, UQCRFS1, SUMF2, ABCE1, NDUFA13, ATP1B3, TMED1, SLC39A1, ZFAND1, RPL36A, NAPA, UBE2R2, CEBPB, C1D, TIMP2, QDPR, COX5A, DAZAP2, HNRNPC, H2AZ2, CDC73, EID1, SSBP3, PMAIP1, EPS8, PCOLCE2, MYL6B, HSPG2, SKAP2, SEC23A, IGF1R, MRPS18B, RPL5, AKAP12, MIDN, RPS3, SF1, PIGC, HLA-E, RPS4Y1, CTSC, ATP5MG, HEY1, LPP, ASAP1, OXR1, ODF2L, NDFIP2, FKBP1A, TRIM8, MGST1, ACTL6A, INTS11, LRPAP1, NME7, ECI2, PRKAR2A, ATP6V1G1, RASD1, DAD1, INSC, NDUFA1, TMEM50A, RPS20, TMEM259, PLK2, SEM1, NTMT1, CMC1, MED30, CHCHD7, FYN, CARS2, CDC27, CAP1, MAGEF1, SCAMP2, ANKH, UBE2J1, MYL6, CD320, VGLL4, KCNMA1, SRSF7, ZFHX4, DAP, PRRX2, SCCPDH, G6PC3, COX7A2L, DUSP1, EIF2AK2, ACTB, TBX2, EIF3E, CALM2, RNPEP, DCTD, RPL7, PAIP2, TMEM192, NOC2L, TIA1, PHLDA1, CNOT7, RND3, BBLN, CDKN2D, RAC1, COMT, NNMT, GLO1, ITM2C, EEF1B2, TMEM167B, LAPTM4B, CTNNAL1, WLS, C6orf62, PURA, TMEM41B, PEMT, RPS19, TRAPPC1, TPM4, ZFP36L2, SRSF10, TUFM, DPYSL2, BGN, P4HB, COMMD8, TMED10, PLD3, RPL37A, POLD2, RPS16, SPARCL1, S100A11, GNB1, CLN5, STUB1, FBXO32, BLOC1S4, PTMS, MAP1B, PAK1, ANGPT1, ATP5PO, ATP5PB, SRSF2, COX20, TMEM223, MDM4, ERCC1, TMEM258, CMPK1, EIF5, SERP1, RPL6, RCOR2, DNAJC7, PPP1CC, CORO1C, MAF1, RPLP1, LAMA4, YWHAB, FLOT1, PLEKHA5, RBM5, PTP4A2, PIGK, LUM, NMD3, PCBP2, PSD3, RPS2, USP46, OS9, KHSRP, MSMO1, BCAT1, FAM177A1, ADAR, AHCYL1, ZNF428, RPL36AL, RHBDL2, CD81, ACO2, COMMD6, COPS3, ATP5MJ, SSBP4, ANXA11, CDC26, ERI3, SKP1, LRP12, ELOVL1, DEF8, ROMO1, UBE2D2, ZPR1, CMTM6, PNKD, RAB1A, CERCAM, AKIRIN1, SEC31A, PPP2R1A, STARD3NL, SLC25A11, FABP5, OSTF1, NUDT1, GMDS, SELENOW, PIGT, HNRNPH2, MPDU1, BRK1, SEC61B, ARMC10, ARF4, NMB, YRDC, SMIM26, TMBIM4, EIF2AK1, ANXA6, SH3PXD2A, AADAT, RNF114, TRIM2, EPN1, APH1A, COX8A, RPS6KA3, ALG14, MARCKS, JUN, VKORC1L1, RASSF8, LIMD2, TIMM22, COPRS, RAD23A, ID3, ANXA5, RACK1, ARGLU1, CCDC137, RPL37, TRUB2, CYBC1, ADIPOR1, CDV3, SERINC3, USP22, CTHRC1, PFN2, DAAM1, LIMCH1, DECR1, AUTS2, DGUOK, SURF4, PRDX5, TUBB2B, TRPS1, SUGT1, CMAS, ACOT13, ARL1, CREB3L1, NDRG1, IGFBP7, MXRA8, RPLP2, FAT3, C1GALT1, RANBP1, PCBP1, B4GALT1, RAB4A, SPG21, HSPA1B, CALM1, THOC7, UBTF, ZNF32, SF3B5, DIO2, STARD7, SNRPA1, EIF2B2, HAPLN1, CADM1, NUDT16L1, KRAS, TMEM70, STXBP6, G3BP1, TMEM98, SYPL1, DYNC1LI2, FGFR1OP2, SEPTIN7, QPCT, RFLNB, ITM2B, WDR77, STK25, HOMER3, NDUFA11, ATPAF1, ADNP, SPARC, GOLGA3, SERPING1, B3GAT3, RAP1A, C1orf52, PRKRA, LAMC1, TPBG, GTPBP6, IRF2BP2, SPCS2, ATP6AP1, MMP9, LTAP1, CHMP1B, RPL11, BTBD6, NDUFB6, RAP2B, ATP5MC2, MT-ND2, FRMD6, PHOSPHO1, ECI1, DESI2, FNIP2, POP4, RPL36, SVIP, FOXO3, ARID1A, TMEM33, PPP1CA, TMEM248, GNB4, TLE4, UFC1, SELENBP1, GANAB, MSRB2, CBR4, NFYB, WSB2, TPST1, TSLIG1, WDR83OS, KDM2A, WDR45B, RRP7A, ZNF322, AIP, NGLY1, UBE2C, ATP1B1, GSK3A, ERG28, TXNDC15, PRELID3B, COX6A1, MAP2K2, PPP2CB, TRNAU1AP, PIN1, ISG15, MT-CO1, YIPF6, CXADR, FAM3C, RNF11, OTUB1, ZFP36, PRAME, DDT, FBXW5, BDH2, RPL39, STMN1, FKBP4, CELF1, FLNA, EFHD1, SUCLA2, HDDC2, MCL1, SDC4, ARF1, CREG1, MT-ND3, GRHPR, PRCP, EIF4H, PSMF1, RNF13, ZNF580, NELFB, YWHAG, PHB2, SRP72, CTSF, RBM26, CD44, TMEM87A, SCOC, AOC2, POP7, SNX7, PSMD3, N4BP2L2, PGK1, ALKBH7, MRC2, SPAG9, PSMG2, SFXN1, SUMO1, TEN1, CDKN1A, RCN2, THY1, AGPAT1, FBXO17, FLNB, FOSB, GLRB, GPSM2, PLPP5, MEAF6, LAMTOR5, ACTN1, PRPF4, PMM1, MGMT, PALLD, LSM10, LEPROT, ATAD3A, RPL29, GBE1, CCS, MAP4, RAB6A, GDF11, AURKAIP1, MINDY2, RHOB, CD151, LRRC59, JUND, PDLIM1, ISCA2, SPG7, UBE2E3, SBDS, RBBP4, TMUB1, MED6, GLRX5, MPST, TMEM203, ANP32B, KLF10, TSC22D3, PPCS, P3H1, CD99, TMEM106B, CPVL, UBE2N, COXFA4, PPAT, SRPRB, EMP1, GID8, CBFB, SLC16A3, SAR1B, SNRPG, UPF3A, TMX2, ARPC4, RAB18, STK24, AP1S1, VMP1, EIF3H, DRAP1, PFDN5, EMG1, KHDC4, YBX1, TADA3, PTK2, TRAPPC4, CD36, GXYLT2, COL5A1, TRIM33, UQCRB, ARPC3, YWHAZ, RNF126, DPP7, TM9SF2, RBM23, SERTAD1, ITGAE, IFI6, STIP1, BUB3, RNF5, YWHAE, DSTN, ZFP36L1, CTBP1, TACO1, PCNA, KHDRBS1, NAPRT, MAP1LC3B, SCYL1, ABI2, ABHD12, TUBB, ESD, TCF4, IDH2, PARK7, ATP5MC3, MAP3K13, TMEM179B, UBXN1, DYRK2, HPF1, FGFR3, POGZ, UQCR11, PRKDC, TMED9, APMAP, HINT1, HMG20B, PPP1R14B, LIMS1, STX18, WDR33, TSKU, CBX6, EIF3L, SYTL2, RPS28, PPHLN1, RPL31, ATP6V0D1, ZNF503, EPDR1, TNC, BMPR2, SRD5A3, IER3, MKNK2, TANK, PLS3, ANAPC5, MPG, KDELR2, FADS1, MORF4L2, ARL16, ZC3HAV1, WSB1, SGCE, MT2A, RSRP1, SYAP1, ARF6, EIF3B, BCAP29, TWSG1, RPL18A, BAMBI, CLMP, SFT2D1, COL3A1, A2M, FAM133B, EMC10, PRTFDC1, PPP2R5C, CLIC4, CSRP1, PRKAR1A, EMC7, BST2, TMSB4X, SAYSD1, ANXA2, SAC3D1, RAP1B, USF2, RIOK3, SRP9, CCDC90B, SH3BGRL, VEZT, HNRNPA2B1, AKT1, SNRPD3, TMEM106C, RAB22A, FGFR1, FAM120A, QKI, PEF1, WTAP, NFIA, RPUSD3, PTBP1, ARL4D, FAM89B, ANTXR1, SET, STT3B, TFDP1, KCTD12, ZNF22, BSG, GGCX, CCDC124, B4GALT3, ITGB5, TMA7, RPS11, HSPE1, DPM2, TSSC4, CHCHD5, BNIP3, PCDH9, CHMP4A, GPBP1, CST3, CCDC28B, OPN3, DCAF7, NFKBIA, C1QBP, TOR1A, TXNIP, CAVIN1, S100A6, DESI1, PLEKHO1, LRRC42, RPL18, SELENOH, IP6K2, PPP1R11, SUPT16H, ID4, PSMA5, SPPL2A, TRIM44, HACD3, CIAPIN1, OST4, BTG1, ERO1A, RPS9, PPIC, BAG3, B2M, SIGMAR1, CXCL14, SNX17, RIT1, MAZ, PTMA, STK17A, PTBP3, DCTN6, FBLN2, DOK5, AFF4, TUBB4B, ANKRD10, MRPL13, SIKE1, SNAI2, TMEM160, ARL6IP4, TUBA1A, TOMM40, HPCAL1, IGFBP5, NAA20, RNF145, TPM3, INHBA, MTCH2, POLR3D, MED10, FUCA2, NABP2, UCHL1, POMP, RPLP0, SAMD4B, ACBD3, LEF1, TRIR, RALY, APLP2, MRPL50, CCNB1IP1, PEBP1, HSD17B11, SRSF1, FARSA, VWA1, CTNND1, VCAN, PEA15, PTGES3, FHL3, VASN, CCDC12, EPM2AIP1, DCUN1D5, ELOVL5, CAPNS1, HOXA10, SRP14, ASH1L, SLC16A1, HMGN2, PFKL, CALM3, COX6C, PDE4DIP, UGP2, PSAP, TMEM230, POLR2B, TMEM11, SS18, CDK2AP1, HDAC1, CAVIN3, PSMG3, ARID1B, ATP5PD, EEF1A1, CAMTA1, RPL38, XRCC5, APCDD1, URM1, FBXW7, CDC37, SLBP, SEC11A, TIMMDC1, CARHSP1, TM2D2, FNDC3B, MED4, IGFBP2, EIF4A2, RHOBTB3, C1orf122, PPP1R10, GATAD1, MRPS2, CCND3, BLVRA, MRPL43, IGF2BP2, NPB, MYL12B, SRGN, MRM2, CORO1B, CCDC85B, RFNG, CLEC11A, PNO1, CERS2, TFDP2, NKAP, MYDGF, TSPYL5, RPS27L, SMIM10L1, ENPP1, B4GALT2, CAPZB, S100A4, RPA2, SHISA5, PTP4A1, COTL1, MXI1, HLA-C, LY6E, BMP1, JTB, GIPC1, SLC44A1, PPFIBP1, MRPL32, LITAF, EEF2, ARPC5, ANXA7, LSM8, HSPA1A, DNAJB4, CLNS1A, ORMDL1, RPL35, ACTR2, SNRPD2, DR1, CIAO1, CD55, MAP3K2, UQCRH, EIF4EBP2, NPTN, CTSB, COA6, SRSF9, PRDX6, EMILIN1, EMC4, PCDH7, ARL6IP5, MZT1, H1-10, ALKBH5, NEDD9, DDR2, ATP5MF, CD74, ARLN, ADAMTS6, SLC1A5, MRPL4, AZI2, LDHB, ARF5, COMMD7, SLC25A36, HOXB2, KXD1, ANKRD28, JPT1, EXOC1, DNAJB14, NSL1, M6PR, GTF2I, PTGES2, UBE2E1, CPSF6, TOMM20, MEF2C, HADH, HSPA2

Column: CAS-9999-0-s006.xlsx-Supplementary_Table_S3-Supplementary_Table_S3_The_list_of_canine-specific_enriched_genes_in_OS_cells
Genes (1707): STT3A, BAZ1B, SPTBN1, IMP4, TRMT112, OCIAD1, MAN1A2, NDUFS2, FNBP4, ST13, DYNC2LI1, SLC30A9, KRTCAP2, NBAS, TMEM53, SUCLG1, MCM8, CTNNBL1, UGDH, PPFIA1, PDK3, HSD17B10, HINFP, TMED7, NSD1, RPL10A, PCDH18, CDO1, C1R, HSPA8, EIPR1, HSCB, UQCC2, HERC2, UQCRQ, ZFYVE16, CWC15, THOC3, ARFRP1, HDLBP, GOLGA5, AP3M1, GFM1, HK1, FABP3, STAG2, B4GALT7, NDUFAF6, DDX46, P4HTM, TOMM6, TOP2A, PTPN13, ATP5F1A, APC, COPS5, ZNF622, PFDN6, DTWD1, HNRNPM, NIPA2, HSP90AB1, CLTB, ALG12, ANKRD17, TRMT10C, FUCA1, DDX41, FRG1, UTP11, COMMD10, CDK20, PMEPA1, THUMPD3, POC5, CBX5, ABCB6, KLHDC4, PCBD2, SSRP1, FUNDC1, PSMA3, SGO2, NFIB, PPIG, STAM2, RAB9A, FGFR2, RNF181, GSTO1, CAND1, ARMC1, DNAL1, NUCB2, TAX1BP1, EAPP, ASCC3, DNAJC19, PHF23, MRPL38, PRKCSH, RNF10, ACADM, XPO5, MT-CO3, NOP14, THEM4, CD2BP2, NUP88, DYM, LAMTOR4, RAD50, REEP3, UBE2K, USP10, POLR2E, RPL15, CENPE, EIF3D, DCTPP1, C6orf136, STK17B, MTIF3, CDK14, MANF, NDUFS6, MSRB3, PTGR1, MMP16, PLIN2, CCDC91, NAGA, PLEKHA1, CDC42BPB, PARL, ARFGAP1, EFTUD2, ADAMTS17, RPAP3, RNF19A, FBXO34, RSL1D1, ARID4A, AP2S1, C1orf54, HUWE1, RMP24, SERF1A, BET1, BSCL2, NBEAL1, UBAC1, MNAT1, ISCU, PRPF40A, SPATA24, SMC4, CDC42EP5, EIF3J, MRPL15, RILPL1, IL6ST, NFE2L1, PIK3R1, TK1, PDIA4, MICAL3, STARD10, ACAP2, EIF2B3, UBR4, VDAC3, NDUFA6, NFKBID, RWDD1, SRRT, AKAP9, MAP2K1, EZR, TBPL1, SAR1A, EPHX1, RNF146, TXNDC5, CDC5L, DST, PAF1, SMARCA5, SDE2, SMCHD1, APPL1, MRPL52, USP14, HPRT1, EIF6, ZC3H14, CEP89, ANO6, DDIT4, NSG1, ZNF326, PSMB6, UBLCP1, CCDC93, MFAP1, RUNDC3B, LARP1, FSCN1, CIB1, TXNRD1, LCMT1, SNAPC1, TBC1D1, CHD6, TMEM134, ASNSD1, SLC25A4, MIS18BP1, RAB23, EBF1, MAPK1IP1L, SNRNP200, IMPA1, CYB5A, BAG5, LTBP1, CAST, KHK, KIAA2013, TIMM10B, RBM28, PIP4K2A, LIFR, MYO1B, MVB12A, ATF7IP, SSR2, TBCE, MPHOSPH10, DPCD, PPP4R1, PRMT1, C15orf61, EFNB1, URI1, SPCS3, CUL3, POR, CDC40, EIF4EBP3, CPD, PPP1R15A, CILP2, NDUFS7, BAG6, JMJD4, EXOC3, MDH1, CD47, TARBP2, CRIP1, TUT7, DBI, MPP1, PLEKHA3, SPC24, RPS21, USP11, GSTA4, CTU2, RABAC1, SIRT5, ZC3H8, NHP2, DCXR, OSGEP, DDX39B, CXCL8, SNRPN, TUBGCP2, SRP54, OGT, POP5, MMP14, VKORC1, OAS1, ACOX1, JAK1, HSPA14, SELENOM, RPL35A, MRPL55, SSR3, HAX1, DYRK1B, ODR4, SEL1L, GLB1, SLC6A6, ZMPSTE24, PCMTD1, STARD4, PPP1R35, CYP20A1, ZNF24, MACO1, MRTO4, TUBB6, NPRL2, ORC4, SLC12A4, MACF1, MICU1, USP7, AATF, EFCAB11, CAMKK2, BMS1, NT5E, HBS1L, EVA1B, BECN1, BID, CTR9, RNF214, RFC3, PRRC2A, TXNL1, ACAT2, NMT1, TUBA1B, RLF, TMEM47, PAFAH1B1, NIPSNAP2, GLRX3, KAT8, TES, SAP18, BBLN, ASPSCR1, UBE2F, SNRNP48, ERGIC1, ZBTB38, TAF2, RBBP6, PSIP1, LAMTOR2, FAM162A, PPP2R5E, VPS28, CLINT1, SDHAF2, STK38, AIFM1, NPC2, SYNJ2BP, TMEM97, UBE2S, CNTLN, FAT1, FRA10AC1, FAM13C, SP3, ACAA1, EIF3F, DIAPH2, RPL13A, LSM3, RPL13, GORAB, SCRN1, COPB1, SAFB, GNAS, CHMP2A, HYPK, WIPI1, ITGB1BP1, COL6A1, LYSMD3, ATP2B1, PRKACA, CUL5, TCOF1, COPG1, RPL22, NCAPG, TOB2, TSTD1, DNLZ, LMAN2, ERLEC1, NRBF2, MCFD2, CANX, CDC42BPA, ZCCHC9, IWS1, RNF168, FSAF1, CHCHD1, PTPN1, NRBP1, BCLAF1, RPGR, CCNG1, SUPT4H1, ZC3H15, CCPG1, PGRMC1, STRN, TMEM225B, PGLS, FXYD1, TM2D3, TEKT2, TNFRSF12A, WBP1, FKBP7, UBL4A, ORC2, MYO5A, SLC39A7, PDCD4, FAM114A2, PTRH1, MRPS30, ADPGK, RPS5, THBS1, HDAC2, OGN, UPF3B, POLR2H, SLC45A2, DYNLL2, ZC3H18, CCDC59, RHOT1, UBA5, ARFGEF1, PPOX, ATF4, MDFIC, CLTC, CXXC1, ATP5PF, METRNL, IGF2R, ELL, PRDX2, NACA, CWC27, COIL, UFL1, CDC16, TXNDC17, TTF1, EMC9, TMEM147, GRIPAP1, CEP164, NAA38, RANBP3L, CHCHD2, YAF2, SFRP2, HYOU1, GSPT1, IKBIP, SNX2, ACAT1, FBXW11, TRAF7, NFIC, PGM2, CEBPZ, NCAM1, AK1, MCEE, TCEA1, AGGF1, HIBCH, ZFR, NDUFB9, PES1, MAPRE2, DCAF5, PABPN1, P4HA2, DNAJA4, CHD2, PTN, PAM, DDX47, KIAA1143, SMU1, TOMM7, GTF2F2, FLAD1, PITPNB, KIF20B, WDR43, CAPRIN1, ACADSB, GPN3, NUDT9, CHRNE, GLDN, FAF2, FAIM, NDFIP1, PRPF8, IBSP, CENPP, MRPS18C, ZNHIT3, CDH2, TSFM, FN3KRP, NSUN6, SHARPIN, MYO6, CDK3, ETS2, POLR2I, DUS1L, IQGAP1, EIF4A3, CHD4, SDAD1, EIF3G, TIMM10, WDR13, ANKRD23, TEAD2, DPM1, PSMD1, LTA4H, ACIN1, SMARCD1, EXOSC10, GPRC5C, NUBP2, LLPH, OSBPL9, RIPK3, CSNK1A1, CEP350, SERPINB6, THYN1, GOLPH3, PEPD, CPLANE1, REXO2, RPL8, DNAJC4, DNAJB12, MBOAT2, GADD45G, PCNP, PSMB2, MCM6, ANPEP, PAFAH1B3, LCORL, EIF2A, LGALS8, AP2A1, HSP90B1, SNRNP70, FAM216A, RPL28, ANAPC15, TMEM120A, HDGFL2, VIRMA, ZGPAT, FBXO31, MGST3, MARK3, MRPS11, LIMA1, HLTF, MRPL27, SREBF1, CLTA, SF3B3, NRM, GON7, PSME1, NOL10, UXT, MKKS, TMED3, HSDL2, GPX1, SSPN, SMIM20, HERPUD1, DLX5, UBE3A, RPS27, MOSPD3, LUC7L2, TFB2M, AP3B1, PQBP1, TSPYL2, PCBD1, NEMF, GMPPA, TOP2B, SLC30A1, SECISBP2, TMEM131, SIX1, PRPF31, REV3L, GNAI3, RASA3, TAPBP, MMADHC, UROD, CSPP1, DDX1, ATOX1, RBM14, DNAJC8, DCTN3, NOL8, ZNHIT6, ANXA4, ADK, ETHE1, SLC35H1, ABCF1, NT5DC2, CAPN10, RPL27, SLU7, RFC4, GSPT2, SDF2L1, DNTTIP1, TACC1, TNRC6C, DNAJC3, PI4K2B, SNX3, CYP51A1, PSMB10, RRAS, NDUFB11, ETFA, GHITM, ACBD6, FAF1, PTH1R, KIN, AASDHPPT, LAS1L, MTX1, NCOA4, UTRN, NPY, SLC29A1, PRMT7, TTC1, KRT10, TMPO, NINJ1, SEC61A1, LPIN2, SMC3, ZCRB1, SRRM2, ITGB1, SNX13, TIMM50, GMPS, NOP10, SMARCA2, DDX24, CRCP, PNN, IFT43, CHPF, PSPH, HSPB1, LRP8, KDM5B, COQ10B, KLF6, CPNE3, CKAP2, NOLC1, MRPL21, CEP83, NDUFAF1, AP2A2, MVP, RRP1B, CDC37L1, MDP1, TNPO3, SERBP1, BOLA3, ACP5, ASPM, SLC33A1, DNAJC21, IFT57, PDXDC1, NNT, HNRNPD, CALCOCO2, DYNLT3, LRP10, AGA, NDUFA9, DMAP1, RPS13, DZIP1, PGF, SLC38A10, DDX3X, HIF1A, RAB11A, LENG1, NAP1L1, MRPS9, TRPM4, DDX5, ZBTB7A, SDHC, COX7A1, LGALS3, NDUFB2, NAA10, THAP5, PDLIM2, GADD45A, DTNBP1, MYO10, WIF1, DHDDS, CCDC152, SRP19, PPP1R14A, MRPL14, SMIM12, AP1S2, AP2B1, FAP, BBX, SMARCE1, IFT46, SNX9, UTP3, TKT, SLIRP, YAP1, LRRFIP1, EIF3A, WBP2, SPNS1, LSM6, CYP39A1, CDC20, MED1, BBIP1, WDR70, FBXO22, FDX1, CYCS, OXLD1, PJA2, DNM1L, OSER1, GMFG, ARL4C, PPA2, KIF2A, SSB, UGCG, SMC6, PPP1R12A, DKC1, BNIP1, HNRNPA3, SCRN3, SPATS2L, STXBP3, NANS, CCDC88A, GEMIN2, NR3C1, SOD2, FYRD1, CDR2L, SLC25A6, C21orf91, LGALSL, DPY30, DMAC1, UBE2H, EGLN1, USP16, PTPRS, TOP1, FUT8, SYNE2, KLHDC2, HLA-DRA, SLC1A3, UBXN4, RBM19, NDUFB7, MLX, UBE2V1, RPS14, MT-ND4L, RAB2A, OSBPL1A, BCCIP, SART3, AZIN1, SPART, DNASE1L1, NDUFV1, TERF2, DHX36, SLC25A44, USP8, PRDX1, RAI14, MCRS1, NTAN1, REL, MRPL19, ANKRD12, SUPT5H, SEC14L1, TTLL12, FTL, ETF1, CRYAB, PON2, RPL9, MRPS12, KDM6A, TSLIG3A, COQ7, PAK2, FAM204A, HEXB, TMC4, PSMA2, POLE3, MRPL2, MAT2A, LAP3, ESF1, PPIE, P4HA1, SUDS3, UBA52, POLR3GL, ZDHHC12, ROBO2, TOB1, RPS6, H2AZ1, PSMD7, ARHGAP5, GORASP2, ACOT9, SDHB, ERH, KLK4, DDX42, VAMP5, SLC39A14, UQCRC2, GEMIN5, TDG, CCDC167, KATNA1, LSM14A, SERTAD3, DNAJB11, MCM7, EXOC5, PARD3, EXOC7, RPL19, ZNF800, COX4I1, PRRX1, PCED1A, ILF3, DLX6, RANBP2, ATRX, DHRS1, DHX40, SELENOT, AJUBA, RGS19, WDR90, GPATCH2, TRMT2A, PTGES, ROCK1, SMDT1, FBLN1, AFG3L2, DNAJC1, SUPT3H, TUT4, DDX23, NDUFB4, SF3A2, LSM12, PLA2G7, LPGAT1, NAA15, CNN2, GINM1, BAG2, AIMP1, SCPEP1, ERGIC3, S100A5, SUPT20H, NUFIP1, COA3, HACL2, NLRX1, DERL2, CDK12, MNDA, RAP2C, ITGAV, SNRPD1, DDX59, MIEN1, NUCKS1, SLK, HNRNPK, CAPN2, ABHD17A, NDUFS8, ZNF395, HMOX1, GTF2F1, GOPC, SPTY2D1, WWOX, LXN, APCDD1L, CTNNB1, C5orf24, AKAP7, XRN1, CHCHD10, GNG10, C19orf53, DHX9, PLTP, VAPB, ECM2, CROT, AHI1, BMP6, ATP5IF1, SBNO2, SLC35A2, RGS10, CUL7, MPHOSPH6, WDR1, VPS13B, RIOX2, USP5, SLC20A1, PHOSPHO2, BMI1, BACH1, MTIF2, SERPINH1, EIF4B, FAABTP, GOT2, DOCK1, RARRES1, POLDIP2, GCSH, PPP4R3B, SNRNP27, LAMP2, COMMD4, TBC1D19, SETD7, LMNA, RAB13, RFC1, SMG1, C18orf32, GPATCH8, RTN4IP1, LUZP1, GRB2, VPS13C, ABCA1, PSMB4, METTL22, SH3BP5, KMT2E, ABHD8, MIA3, HAT1, CEP63, LACTB2, VMA21, IBTK, RUVBL1, AAAS, ADGRA3, PAPOLA, MGAT4A, NAA50, BRIX1, FRS2, SMAP1, HNRNPDL, CWC25, CYBA, PA2G4, PRPF6, METAP2, PSMD8, BMP4, MRPS25, NBR1, SDHAF4, ZFAND3, ZFYVE9, AIFM2, STRN3, SLIT3, OCEL1, ID1, DDX21, SARNP, DDX27, ETFB, TTC3, ILKAP, TMEM260, CEP41, DDX19B, MRPS18A, DDX50, NUDT3, SVIL, EMC8, ATF1, BRD9, TIMM29, WDR45, DYNLT1, RBM34, RBM48, IL1R1, POLR3K, LUC7L, BCAT2, CS, MLH3, COMMD1, TCP1, OPA1, CCND1, SLC39A6, QSOX1, KRIT1, GLRX, IARS2, DYNC1H1, PHF3, PSMB9, LYAR, FERMT2, RAB10, THTPA, SNW1, HSF1, EIF4A1, ZNF148, CUEDC2, COL8A2, ZNF362, RPN1, RPS18, AIDA, LSM7, KIF5B, IPO4, ATG3, SEC11C, GEMIN6, HSPA13, UBL5, HNRNPUL1, VIM, TPI1, TARDBP, RBM12, CARD19, UBE2V2, HSF2BP, NOP53, MRPL22, COX16, ALPL, PSMD13, MAP1A, SEC61G, FAM114A1, PDS5A, STX8, ODC1, EIF2S1, EIF3M, MRPS31, CPSF2, EFR3A, PSENEN, PRNP, DUSP12, CUL2, ASPH, TMEM132B, SYNE1, VPS36, USP21, DENR, CCNH, ELOB, NCOA7, WFDC1, AMDHD1, MT-ATP8, AP2M1, SRPK1, DHX16, PID1, YIPF3, TSPAN3, COQ5, ADCK5, NIFK, AP1M1, RAB4B, RTN3, OLFML3, GOLIM4, GGH, DYNC1I2, RIOK2, MEA1, WIZ, LRPPRC, MAPRE1, WWTR1, SERPINB1, EEA1, EGLN2, CSK, ANKRD54, PLEKHA8, ATP6V1H, WASL, PTPN6, CCT5, SMPD2, ZNF277, IMMT, HUS1, GNG11, CSNK1G1, NAA16, METTL26, GTPBP4, ZNF511, TOMM34, EPB41L3, VDR, PLEC, YIF1B, PSMB3, TBX3, CNOT10, RPL23, B9D1, TRAP1, ATAD2, VEGFA, RELL1, MSRB1, PCOLCE, RERE, CWC22, AMZ2, MAFB, ARHGDIA, UBA1, RPS6KC1, KLC4, PPAN, ATMIN, RPS7, VPS4B, MRPS28, GGNBP2, SP1, RANGRF, RUVBL2, EIF4G3, ENO1, TOMM70, NSF, BLVRB, OXT, BCL2A1, TBC1D23, ACADVL, NSMCE1, GTF2H5, UBE2J2, RSRC1, MBTPS1, CWF19L2, RMDN1, DOCK2, ADRM1, PHF5A, SRFBP1, COX18, HSPA9, NEDD8, CHLSN, NBN, RPS15A, NDUFA2, TMSB10, GPX8, RING1, AKIRIN2, PSMB1, RNASEK, GLYR1, GET4, RPS4X, UQCRC1, TTC14, WDR5, BZW2, TIMP1, RALBP1, U2SURP, PMS1, PCM1, HMGB2, MAX, ZBTB1, TBC1D15, PIGH, RBMX2, MYLIP, EXOSC4, LRRCC1, DNAJC9, TSPO, AKAP13, ITGA1, HMBS, ARFGAP3, TPR, TRIP11, NIPBL, ACYP2, EML4, IRX3, NMRAL1, PUM3, PLOD2, DEGS1, SCAF11, RASAL2, COPZ2, STK16, MAP7D3, RBM39, FAU, SNRPC, TAF11, ESCO1, CRELD2, TLN1, DCAF8, CSTB, UBFD1, RRP15, HTATSF1, ATP6V1F, TSR3, GABARAPL1, CDK5RAP3, TAF15, MRPS5, ALG5, EIF1B, TBX19, PSMD12, CASP8AP2, CAPG, TOPORS, RTF1, TRIM25, PCSK1N, CNDP2, RPS25, SPTLC2, SENP6, USP48, SYNGR2, TIMM8B, CLDND1, EDEM2, PARP1, SRP68, CCDC186, DNASE2, ATXN2, LARP7, ANTXR2, ACTN4, PDCD10, NRDC, HDIP1, AAMDC, TMX3, TCEA3, EMP3, ACTR6, ZMYND8, SCARA3, MINDY4, ARL3, CIB2, OXA1L, CKAP4, GTF3A, PAK1IP1, NDUFS3, PSMD4, LARP4, ZFAND5, SMC1A, WDR3, CTSA, DCN, NRP2, CNBP, JMJD1C, TGFB2, ATP6V1C1, HIKESHI, NUCLEOLIN, EIF2S2, RAB7A, NDUFB10, MED21, SLC39A10, DNPEP, ATP5F1C, PFDN1, VPS35, GFI1, CA2, UBXN6, TMOD3, COG2, NCSTN, TRIP12, TOPBP1, PDS5B, EIF3K, RMND5B, PDIA5, CYBRD1, RPS10, ACTR3, GPCPD1, EIF4E2, ROCK2, PHIP, MYH9, MRPL46, POFUT2, LCP1, AGL, BRD2, PNKP, ATP5F1B, MLF1, GJC2, BACE1, ATP13A1, CCAR1, NSMCE2, DCPS, GOT1, RTCA, HOMER2, CCDC66, CAD, ANKRD9, ATP6V0E1, APP, EFCAB14, GLRX2, COL16A1, CTSS, OMD, HYI, MTDH, NDUFA8, RTF2, HEATR1, MSH6, TAP1, MRPL28, YY1, DYRK3, PCCB, MGLL, GRN, HIRIP3, APEX1, PCYT2, PLEKHH3, DHRS7, FH, MBNL1, IFI30, NMI, DDX18, GOLGB1, PCYT1A, SNX14, UMPS, SEPTIN7, NUB1, CAPZA2, ANXA1, C1S, SMPD3, AKR1B1, DYNLRB2, DNAJC13, PPIH, ISY1, LSG1, RSRC2, RBM22, DDOST, DRG1, ANAPC4, MPC2, ALYREF, JAK2, COPB2, SWI5, OFD1, CLU, OAZ1, JMJD6, AAK1, AQP1, PRICKLE2, HAGH, NUPR1, MED29, RPL12, TAF10, MRPL35, SLTM, PDE6D, WAPL, DPT, VCP, EEF1D, RCAN3, PDCD11, PHKG2, CRNKL1, UBR2, TIMM21, RPF1, KDM4A, TRAPPC2L, PRPF19, RPL24, SYNGR1, HIVEP3, SNTA1, PDCD2, COX17, MRPL20, CISD3, SNAI1, PLXNA1, CCDC80, PPIL4, NDUFB3, MRPS34, MECP2, MAPK6, CNPY3, GLT8D2, DNAJC25, KIZ, MYO9A, DNMT1, SNX18, APIP, CCDC112, COL1A2, GCC2, PFKP, COX5B, CCSER2, RPS23, NUDCD1, SRPRA, NGDN, EBNA1BP2, PRKRIP1, CDC123, RSU1, NDUFA12, FXR1, CCDC174, ACTR10, EIF2B5, TBCA, PWP1, SPINT2, NKAPD1, FKBP11, IMPDH2, SLC33A2, CD2AP, MESD, HMMR, AIG1, PIH1D1, DNAJC10, UBA6, TM9SF3, CLCN4, GALNT1, SREK1IP1, PDCD5, RPL22L1, MRPL40, PTPN2, GPS2, TFPI2, RPS12, PSMG4, WDR36, CCT6A, MRPL58, BOLA1, ETS1, PDGFD, IDH3G, SNAPC2, RHBDD2, PIGU, OGFOD3, COPS2, SEMA7A, VRK2, NIP7, PM20D2, RBM10, ZMYM1, RNASEH1, PAXX, TRA2B, VDAC2, OPTN, NOC3L, PRRC2C, MRPL39, MCUB, PRICKLE3, NOB1, PSMC2, MED7, EIF5B, TOR1AIP1, EBAG9, NDUFB8, NSFL1C, CNOT2, GNPDA2, SAP30L, UCHL5, ATP5F1D, VCL, KIDINS220, KIF22, MSN, RFC2, NOP58, ATE1, HM13, LMAN1, PYGB, TRMT6, PTPN11, IDH3A, FBL, C5orf34, SNTB2, TPST2, GABARAP, WNK1, LEO1, RPS8, RSL24D1, ABHD16A, EIF3I, IRF3, FLII, UBN1, MYCBP, BNIP2, CENPW, NEK9, C1orf198, LGMN, TPX2, COPE, USO1, SSR4, CHMP4B, PORCN, SVBP, METTL5, SYNCRIP, ANAPC13, NSRP1, TBCB, GTF3C3, TGS1, CGGBP1, WBP4, RRBP1, HSPA4, BUD23, USE1, S100A8, SMARCC1, MAIP1, POLR1C, IK, SUPT6H, NIT1, MCM3AP, SASH1, EHMT2, KTN1, ABRACL, DCTN1, PLOD3, TGFB1, RAB11FIP2, USP1, CPED1, VPS13A, PEX14, SF3B1, COMTD1, NFKBIB, ZDHHC1, BRD8, FNBP1L
